Paper: PMC5531468
Gene lists read by software from the paper's tables and supplementary files (Rummagene). Names were converted to human gene symbols, whatever the organism studied; row order is not kept.

Column: pone.0181842.s011.doc-0-Gene
Caption: (4.5 per patient), followed by HCM (3.6 per patient), and ARVC (2.4 per patient) (**S10 Table**)  Rare variants detected in each patient.(DOC)  Click here for additional data file
Genes (40): ACTC1, AKAP9, ANK2, BAG3, CACNA1C, CHRM2, CSRP3, DES, DLG1, DMD, DSP, HCN4, KCNJ8, KCNQ1, LAMA4, LAMP2, LMNA, MYBPC3, MYH6, MYH7, MYL2, MYO6, NEBL, NEXN, NUP155, OBSCN, PKP2, PSEN2, RAF1, RBM20, RYR2, SDHA, SYNE1, TMEM43, TNNC1, TNNT2, TRPM4, TTN, TTR, VCL

Column: pone.0181842.s012.doc-0-Gene
Caption: present in ClinVar and/or HGMD databases and/or supported by published data (Table 1 and **S11 Table**)  Potentially pathogenic rare variants according to in silico prediction tools.(DOC)  Click here for additional data file
Genes (16): ACTC1, AKAP9, DLG1, DMD, DSP, LAMP2, LMNA, MYBPC3, MYH7, NEXN, OBSCN, PKP2, RAF1, RYR2, TNNT2, TTN

Column: pone.0181842.s010.doc-0-GENE
Caption: TTN gene (12 variants), followed by OBSCN (5 variants) and MYBPC3 (4 variants) genes (**S9 Table**)  List of the mutated genes and number and type of rare variants detected in HCM patients.(DOC)  Click here for additional data file
Genes (26): ACTC1, AKAP9, ANK2, BAG3, CACNA1C, CHRM2, CSRP3, DES, DLG1, HCN4, KCNJ8, LAMA4, LAMP2, MYBPC3, MYH6, MYH7, MYL2, NEBL, NEXN, OBSCN, PSEN2, RAF1, RBM20, SYNE1, TNNT2, TTN

Column: pone.0181842.s009.doc-0-GENE
Caption: TTN gene (26 variants), followed by OBSCN (8 variants) and ANK2 (4 variants) genes (**S8 Table**)  List of the mutated genes and number and type of rare variants detected in DCM patients.(DOC)  Click here for additional data file
Genes (25): AKAP9, ANK2, CACNA1C, DLG1, DMD, DSP, KCNQ1, LAMA4, LMNA, MYBPC3, MYH6, MYH7, MYO6, NEBL, NUP155, OBSCN, PKP2, RYR2, SDHA, SYNE1, TMEM43, TNNC1, TRPM4, TTN, TTR

Column: pone.0181842.s008.doc-0-GENE
Caption: in TTN and RYR2 genes (4 variants) followed by OBSCN and PKP2 (3 variants) (**S7 Table**)  List of the mutated genes and number and type of rare variants detected in ARVC patients.(DOC)  Click here for additional data file
Genes (9): DMD, OBSCN, PKP2, RYR2, SYNE1, TNNC1, TRPM4, TTN, VCL
